Paper: PMC13533440
Gene lists read by software from the paper's tables and supplementary files (Rummagene). Names were converted to human gene symbols, whatever the organism studied; row order is not kept.

Column: IJO-74-238_Suppl2.pdf-0-Unnamed_1
Genes (15): ABI2 ABL2 ABCB9 ABCC4 ABHD5 ABCC5 ABHD18 ABCC1 ABCB5 ABHD13 ABCA1 ABHD2 ABCF3 ABHD6 AAGAB

Column: IJO-74-238_Suppl2.pdf-1-ABL2
Genes (17): ACLY ABTB2 ACP1 ACACB ABL2 ACAP2 ACBD5 ACER3 ABT1 ACSL4 ACSL6 ACKR2 ACHE ACER2 ABLIM3 ACO1 ABTB1

Column: IJO-74-238_Suppl2.pdf-2-ACTN4
Genes (16): ADAM10 ADAMDEC1 ADAM28 ADAM19 ADAMTS9 ACTR10 ADAMTS17 ADAMTS3 ACTR8 ACTR2 ACVR2B ADAM18 ACVR1B ADAMTS18 ADAM22 ACVR2A

Column: IJO-74-238_Suppl2.pdf-3-ADARB1
Genes (19): ADH4 AGBL2 AFF1 ADGRG1 AFDN AEBP2 AGAP1 AFAP1L2 ADGRD1 ADGRL3 ADPRH ADIPOR2 AGA ADCY5 ADRB1 AGBL3 AFF4 AGBL5 ADCY2

Column: IJO-74-238_Suppl2.pdf-4-AGFG1
Genes (12): AHCYL2 AGGF1 AGFG2 AGFG1 AGO4 AJUBA AGPAT3 AGO3 AGO1 AIMP2 AGK AGXT2

Column: IJO-74-238_Suppl2.pdf-5-AK4
Genes (15): ALDH6A1 ALDH3A2 AMD1 ALS2CL ALCAM AKT3 AK4 ALS2 AK6 AKT2 ALKAL2 AMOT ALG11 AMMECR1L AKT1S1

Column: IJO-74-238_Suppl2.pdf-6-ANAPC10
Genes (17): ANKRD42 ANKRD13C ANKRD45 ANKH ANKIB1 ANLN ANKRD13B ANO3 ANKRD44 ANGEL2 ANKRD36B ANGPTL2 ANGPT2 ANKRD52 ANKS1A ANKRD46 ANKFY1

Column: IJO-74-238_Suppl2.pdf-7-ANO6
Genes (19): APC2 AP3S1 APOLD1 AP1S1 ANTXR2 APH1B ANO6 AP1M1 ANXA11 ANPEP AP1S2 APP APBB2 AP4E1 AP3M1 APBA1 APLP2 AP1G1 ANP32E

Column: IJO-74-238_Suppl2.pdf-8-APPL1
Genes (18): ARHGEF12 ARHGEF18 ARFIP2 ARF3 ARCN1 ARHGAP26 ARHGAP8 ARFIP1 ARHGDIB ARAP2 ARHGAP24 ARGLU1 ARHGEF2 ARFGAP2 ARHGAP6 AR ARHGDIA AREL1

Column: IJO-74-238_Suppl2.pdf-9-ARHGEF3
Genes (19): ARIH1 ARL13B ARHGEF9 ARL3 ARID4B ARL17A ARL8A ARHGEF38 ARL5A ARL4A ARID5B ARID3A ARL14EP ARID1B ARL15 ARID3B ARMC1 ARL8B ARHGEF7

Column: IJO-74-238_Suppl2.pdf-10-ARMC8
Genes (17): ARRB1 ASAP1 ASB5 ARMC8 ARMCX2 ARSA ARPIN DCPH1 ASB2 ARPC5 ARNT2 ARPP19 ARSD ARSB ARSI ASB1 ARRDC3

Column: IJO-74-238_Suppl2.pdf-11-ASB6
Genes (20): ASXL3 ATE1 ATG12 ATAT1 ATG4A ATG10 ASTN2 ASPH ATG13 ATF7IP ATL3 ATAD2B ATL2 ASTN1 ATF3 ATF6 ATG14 ASH1L ATG101 ATG2A

Column: IJO-74-238_Suppl2.pdf-12-ATP11A
Genes (18): ATP2B2 ATP5F1B ATP6V1F ATRN ATP6V0E1 ATP5MG ATP7A ATP5IF1 ATP7B ATP8B4 ATP5MC2 ATP1A2 ATP2B4 ATP11C ATP2A2 ATP8A2 ATP1B1 ATP2B1

Column: IJO-74-238_Suppl2.pdf-13-ATXN1
Genes (16): AUTS2 B3GNT2 ATXN1L AVL9 ATXN7L1 B3GAT1 ATXN1 ATXN7 B4GALT3 ATXN7L3B B3GNT7 B4GALT4 B3GNT5 B3GAT3 ATXN7L2 ATXN3

Column: IJO-74-238_Suppl2.pdf-14-B9D1
Genes (15): BCL11B BCKDK B9D1 BAG5 BATF3 BABAM2 BACH2 BAG4 BBX BACH1 BBC3 BCL2 BCAP29 BCAT1 BCAS4

Column: IJO-74-238_Suppl2.pdf-15-BCL2L1
Genes (21): BMPR1A BCL2L11 BCL7A BCL2L2 BDH1 BEST3 BMI1 BIN3 BCL2L13 BICC1 BEND7 BMPR2 BCLAF1 BHLHE22 BCL2L14 BLMH BDP1 BIRC2 BCL2L1 BNIP2 BCL2L15

Column: IJO-74-238_Suppl2.pdf-16-BNIP2
Genes (16): BOD1L2 BOLA3 BTBD3 BPNT2 BRCA1 BRK1 BTBD7 BRPF1 BTG1 BRPF3 BRD4 BRD3 BORCS6 BRWD1 BTG2 BRSK2

Column: IJO-74-238_Suppl2.pdf-17-BTG2
Genes (16): C16orf46 BZW1 C1GALT1 C14orf93 BTN3A1 C14orf132 C19orf12 RMP24 C19orf38 BTN3A2 DORIP1 C15orf40 PRMT2IP BTN2A2 BTRC C12orf43

Column: IJO-74-238_Suppl2.pdf-18-C1orf116
Genes (21): C6orf62 CACNA1B CA10 C5orf63 C6orf120 CABLES1 C3orf38 CACNA1E C2CD5 C1QC C8orf58 C7 C1orf198 C2CD2 C6orf89 C5orf24 MISO1 C1orf21 C2orf69 C6orf136 CACNA1C

Column: IJO-74-238_Suppl2.pdf-19-CACNA1E
Genes (12): CADM2 CACNA1E CALU CADM1 CAMK1G CACNB4 CALCR CACUL1 CAMK2A CACNB3 CAMK2G CACNA1I

Column: IJO-74-238_Suppl2.pdf-20-CAMK4
Genes (20): CASP1 CARD8 CAPZA2 CBFA2T3 CARNMT1 CAPRIN1 CAP1 CAMK4 CASP2 CAV1 CASK CASP10 CAPN3 CAMTA1 CARHSP1 CASZ1 CAV2 CAST CASP14 CAPZB

Column: IJO-74-238_Suppl2.pdf-21-CBFA2T3
Genes (17): CBFA2T3 CBX7 CCDC186 CCDC6 CBX1 CC2D1A CCDC125 CCDC25 CCDC18 CCDC47 CCDC142 CCDC158 CBX5 CCDC179 CCDC149 CCDC69 CCDC71L

Column: IJO-74-238_Suppl2.pdf-22-CCDC71L
Genes (14): CCDC82 CCND1 CCNL1 CCN4 CCNT2 CCNT1 CCNE1 CCNYL1 CCNJ CCND3 CCNA2 CCNY CCNG2 CCDC81

Column: IJO-74-238_Suppl2.pdf-23-CCP110
Genes (19): CDC37L1 CCSER1 CD96 CD44 CDC34 CD27 CD79A CCSAP CD59 CD47 CD164 CCR2 CDADC1 CD300LG CCSER2 CDC14A CD226 CD69 CDC20B

Column: IJO-74-238_Suppl2.pdf-24-CDC42
Genes (18): CDC42BPA CDC42EP3 CDK16 CDK5R1 CDCP1 CDC42 CDCA7L CDK17 CDC42SE1 CDKAL1 CDIN1 CDKL2 CDK19 CDKL5 CDHR1 CDK1 CDCA4 CDH11

Column: IJO-74-238_Suppl2.pdf-25-CDKN2AIP
Genes (14): CDV3 CELF4 CEP20 CEP126 CDR2 CEBPG CDS2 CELF2 CENPO CDS1 CELSR1 CEP120 CEMIP2 CELF1

Column: IJO-74-238_Suppl2.pdf-26-CEP20
Genes (16): CEP57L1 CERCAM CFL2 CEP43 CEP72 CEP85L CFAP44 CEP97 CERT1 CERS2 CFLAR CEP44 CERS5 CEP85 CEP250 CEP63

Column: IJO-74-238_Suppl2.pdf-27-CFLAR
Genes (22): CHD9 CHD2 CILK1 CHD7 CGGBP1 CIT CLCC1 CKAP5 CHD1 CLASP2 CFTR CHMP7 CLCN3 CHP1 CHEK1 CFLAR CHD3 CHAC1 CIITA CHST10 CHORDC1 CHURC1

Column: IJO-74-238_Suppl2.pdf-28-CLCN6
Genes (18): CLIC4 CLK3 CLDN12 CLDND1 CLXN CLDN16 CLIP4 CLEC2D CLSPN CLN8 CLOCK CLTA CLTC CLK2 CLEC4G CLP1 CLN6 CMKLR1

Column: IJO-74-238_Suppl2.pdf-29-CMTM4
Genes (19): CMTM7 CNTN5 CNTLN CNNM1 CNKSR3 CNTNAP3 CNN1 CMTR1 CNRIP1 CNOT9 CNTNAP5 CNOT7 CNGB3 CNTN4 CNTN1 CNNM3 CNTNAP2 CNIH4 CNKSR2

Column: IJO-74-238_Suppl2.pdf-30-CNTRL
Genes (22): COL24A1 COPZ1 CORO1C CPA4 COA5 COQ7 CORO2A COPG2 COA7 COL4A2 COX7A2L COQ10B COPS7B COL21A1 COL4A1 CORO2B COBL COL4A5 COL9A1 COPS8 COL12A1 CNTRL

Column: IJO-74-238_Suppl2.pdf-31-CPD
Genes (13): CRACD CPSF7 CPEB1 CPEB3 CPEB2 CPSF4 CPSF6 CPNE1 CPED1 CPM CPD CPNE6 CPLX2

Column: IJO-74-238_Suppl2.pdf-32-CRB2
Genes (19): CSF1R CRLF3 CSGALNACT1 CREB3L2 CREB5 CRY2 CREG1 CSDE1 CRISPLD2 CREB1 CRTAP CRIPT CRHBP CSMD1 CREBZF CRX CREBRF CRCT1 CSE1L

Column: IJO-74-238_Suppl2.pdf-33-CSRNP1
Genes (19): CSTPP1 CSRNP3 CTSK CTNNBIP1 CTPS2 CTNNA3 CUL3 CTDSPL CUL5 CUX1 CTSE CTTNBP2NL CWC27 CTSA CUEDC2 CTPS1 CTDSPL2 CTCFL CTSC

Column: IJO-74-238_Suppl2.pdf-34-CXADR
Genes (20): CYP2C18 CYP27C1 CYTH2 CYTH1 DAAM1 CYB5B CYTH3 CYRIB CXCL9 CYB561A3 DAB2IP CYP1B1 CXCL13 CYB561D1 CYREN CXCL14 CYB561 CYS1 CYP2C9 CYCS

Column: IJO-74-238_Suppl2.pdf-35-DACH1
Genes (13): DCDC1 DAPK2 DCLK1 DCBLD2 DARS2 DCAF6 DCAF12 DCAF5 DCAF8 DAG1 DCAF7 DBN1 DAZAP2

Column: IJO-74-238_Suppl2.pdf-36-DCN
Genes (14): DCUN1D1 DDX5 DDX42 DCUN1D3 DCUN1D4 DDX6 DDAH1 DCUN1D5 DEDD DDX3Y DDI2 DDX19A DDX19B DDHD2

Column: IJO-74-238_Suppl2.pdf-37-DEDD
Genes (19): DENND2D DENND1B DGAT1 DIDO1 DHRS7 DHX36 DENR DENND4A DENND6A DENND5B DICER1 DGCR8 DELE1 DENND10 DEK DHX57 DIMT1 DGCR2 DGKB

Column: IJO-74-238_Suppl2.pdf-38-DIO2
Genes (17): DMPK DIXDC1 DMTF1 DIP2A DMC1 DIP2B DLC1 DIS3L2 DLG2 DLGAP1 DIP2C DMRT2 DKK3 DLST DMRTA2 DMD DLL1

Column: IJO-74-238_Suppl2.pdf-39-DNAI7
Genes (20): DNM1 DOK3 DOCK6 DOCK3 DNAL1 DNAJB5 DNAJC16 DNAJC5B DNM1L DOLPP1 DOT1L DNAJC12 DNAJC10 DNAJB12 DNAJC15 DNMT3A DNPEP DNAJA4 DOK4 DNMT1

Column: IJO-74-238_Suppl2.pdf-40-DPAGT1
Genes (16): DSCC1 DPP6 DPF3 DSG1 DRAM2 DPY19L3 DPYSL2 DPH2 DPY19L2 DPYD DPY19L1 DSTYK DTNA DPYSL5 DPP10 DPP3

Column: IJO-74-238_Suppl2.pdf-41-DTWD2
Genes (13): DUSP5 DVL3 DUT DTWD2 DUSP7 DYNC2LI1 DTX4 DUSP9 DUSP2 DUOX2 DUSP3 DUSP22 DYNC1LI2

Column: IJO-74-238_Suppl2.pdf-42-DYNLT1
Genes (11): EBF1 EDEM1 EAF1 E2F2 E2F6 ECHDC1 DYNLT3 DYRK2 EDA E2F5 DYRK1A

Column: IJO-74-238_Suppl2.pdf-43-EDEM3
Genes (18): EIF4EBP2 EEF2K EIF3A EDN1 EFTUD2 EHF EHMT2 EDEM3 EEA1 EIF2A EFNB2 EIF4E EIF4B EGLN3 EIF4E2 EIF4E3 EIF5 EGR2

Column: IJO-74-238_Suppl2.pdf-44-EIF5A2
Genes (18): ELK3 ELL2 ELAC2 ELN ELAVL1 ELAVL4 ELAPOR2 ELL ELF4 EIF5A2 ELK4 EMB ELOVL4 ELMO1 ELK1 ELOVL5 EIF5B EMC1

Column: IJO-74-238_Suppl2.pdf-45-EMCN
Genes (17): EMP1 ENO1 EPB41L1 ENTPD4 ENSA EML6 EML1 EPB41 ENTPD6 EPB41L4B EMX2 ENY2 ENTPD5 ENPP2 EOGT ENDOV ENAH

Column: IJO-74-238_Suppl2.pdf-46-EPB41L5
Genes (20): ERLIN2 ESR1 EPHB2 ERCC4 ERC2 ERAP1 ERCC6L2 ERP29 EPHA4 EPHA10 ERRFI1 ERBIN EPHA7 ERBB3 ERC1 ERLIN1 EREG ERCC6 ERCC1 ERGIC1

Column: IJO-74-238_Suppl2.pdf-47-ESR2
Genes (20): EXOC6B ETV1 EXPH5 ESS2 ETF1 ETV6 EXT2 ETV7 ETV3 EXOC7 ESRP1 ESRRG EVI5 ETNK1 EYA3 ESRRA ETNK2 ESYT3 ETS1 EYA1

Column: IJO-74-238_Suppl2.pdf-48-EZH1
Genes (22): F3 FAM174B FAM135B FAM133B FAM13B FAM163B FAM120AOS F11R FAIM2 FAM168A FAM151B FAM131B FADD FAF2 F13A1 FAM180A FAM117A FAM199X FAM13A FAM107B FAM168B FAM107A

Column: IJO-74-238_Suppl2.pdf-49-FAM20A
Genes (23): FBXL12 FASLG FAM81A MIMS1 FASTKD5 FAM9B FAM76A FAN1 FAM91A1 FBXL18 FARP1 FBXL3 FBN2 FBLN5 FAXDC2 FAM8A1 FAM222B FAM219B FAR1 FAS FBRS FANCD2OS FAM219A

Column: IJO-74-238_Suppl2.pdf-50-FBXO11
Genes (12): FBXO21 FBXO3 FBXO42 FBXW11 FBXW7 FBXW2 FCAR FBXO45 FBXO22 FBXO28 FBXO31 FBXO32

Column: IJO-74-238_Suppl2.pdf-51-FCAR
Genes (17): FGF14 FER FDFT1 FGF2 FCRL2 FIGN FGFR1OP2 FHIP2A FGD6 FEM1B FIZ1 FIBCD1 FGD4 FJX1 FGF11 FCRL5 FGFRL1

Column: IJO-74-238_Suppl2.pdf-52-FKBP5
Genes (11): FMR1 FNDC3A FMO4 FMNL1 FKTN FNDC3B FNIP1 FLT1 FMN1 FKRP FMNL2

Column: IJO-74-238_Suppl2.pdf-53-FNIP1
Genes (16): FOXP1 FOXN3 FRAT2 FOXP4 FNTA FNIP2 FOXJ2 FOSB FOSL1 FOXI2 FOXO1 FOXN2 FRA10AC1 FOXK1 FOXJ3 FRAS1

Column: IJO-74-238_Suppl2.pdf-54-FRMD4B
Genes (13): GAB2 FUT7 FRS2 FYCO1 FXN FXR1 FRYL GAB1 G3BP2 FUT9 FSD1L FYTTD1 FRMD4B

Column: IJO-74-238_Suppl2.pdf-55-GABARAPL1
Genes (19): GALNT17 GARRE1 GCK GABPB1 GALNT7 GANC GCNT2 GAS7 GABRA1 GALNT16 GALP GDAP1L1 GCNT3 GABRA6 GARIN1A GATAD2B GAN GALNT1 GABRP

Column: IJO-74-238_Suppl2.pdf-56-GDF11
Genes (17): GINS1 GEMIN2 GHR GGA3 GID4 GGA2 GFAP GHSR GDNF GFOD1 GDF11 GEN1 GINS4 GFPT2 GGCT GIGYF2 GDPD1

Column: IJO-74-238_Suppl2.pdf-57-GIPC1
Genes (20): GJC1 GLCCI1 GLUD1 GIPC1 GLP2R GLYAT GMEB1 GLT1D1 GLUL GLIS2 GLYCTK GLI2 GIT2 GLO1 GLRX GLG1 GLIPR2 GLOD4 GNA12 GLIS3

Column: IJO-74-238_Suppl2.pdf-58-GNAI3
Genes (20): GOLT1B GOLGA7 GNAQ GNG12 GNL3L GORASP2 GNG2 GNS GNRHR GOSR1 GNB1 GNPDA1 GOLGA7B GORASP1 GNPTAB GNB5 GON4L GNB4 GOLGA1 GNPNAT1

Column: IJO-74-238_Suppl2.pdf-59-GOT2
Genes (19): GPAT4 GPRC5B ACKR5 GPC1 GPATCH11 GPX1 GPX3 GPALPP1 GPBP1 GPR161 GPSM2 GPHN GPCPD1 GPATCH3 GPATCH2L GPR137C GPM6A GPATCH2 GPM6B

Column: IJO-74-238_Suppl2.pdf-60-GRAMD1B
Genes (19): GRTP1 GRPEL2 GSPT1 GTF2IRD2B GRK5 GSE1 GRIN2B GRIP2 GRAP2 GRSF1 GTF2I GREM1 GRIK1 GTF3C4 GRAMD2B GRB2 GRM4 GRAMD1B GSK3B

Column: IJO-74-238_Suppl2.pdf-61-GTPBP2
Genes (23): HECTD2 HCFC1 HECW2 HECTD4 HBS1L HDAC8 HELZ HABP4 GYG2 GYS1 HCRTR1 HDHD2 HDDC3 HBP1 HEG1 HAPLN3 GVQW3 HAP1 HDAC4 HAPLN2 GTPBP8 HDAC9 H2AZ2

Column: IJO-74-238_Suppl2.pdf-62-HEY2
Genes (13): HGF HIF3A HMGCR HMGA1 HK2 HM13 HLF HMGA2 HMBOX1 HIF1AN HLA-A HIBCH HMGB3

Column: IJO-74-238_Suppl2.pdf-63-HMGN4
Genes (18): HPSE2 HPCAL4 HS2ST1 HOXD1 HPSE HORMAD2 HOOK3 HNF4A HNRNPU HSPA12A HNRNPA3 HOMEZ HPGD HNRNPA2B1 HSDL1 HNRNPF HP1BP3 HOMER2

Column: IJO-74-238_Suppl2.pdf-64-HSPA5
Genes (15): IFIT1 IFNAR1 IGF1R ICMT HYDIN HTRA3 IFI44L IDE IFNLR1 HTR4 IER5L IGF2 IFIT5 IGF2R IGF2BP2

Column: IJO-74-238_Suppl2.pdf-65-IGFBPL1
Genes (17): IL13 IL17RE IL1A IL25 IL6 IL17RD IGSF11 IKZF2 IL17RA IL6ST IL1RAP IKZF5 IKZF1 IL21R IL10 IL6R IKZF4

Column: IJO-74-238_Suppl2.pdf-66-IL6ST
Genes (18): INO80 IP6K1 ILRUN INF2 IPO11 INTS6 INTS6L ING3 IPMK IPO9 ILDR2 ING4 IL6ST IPO7 INSR INTS2 IMPA2 INTS7

Column: IJO-74-238_Suppl2.pdf-67-IQCE
Genes (18): IRF4 IRF1 IRF2BP2 ISLR ISCA2 IQGAP1 IQSEC2 ITGA2 IRS2 ITCH ISLR2 IRAK3 ITGA10 ITGA11 IST1 IRAK2 IRAK1 IQSEC1

Column: IJO-74-238_Suppl2.pdf-68-ITGA6
Genes (18): JAK1 ITGA8 ITGB3 ITPR3 ITGA9 ITPRIPL2 ITPKB JCAD JADE2 JARID2 ITPK1 JAKMIP3 ITGB8 ITGB5 ITPR1 ITGA6 ITIH5 JAZF1

Column: IJO-74-238_Suppl2.pdf-69-KALRN
Genes (16): KCMF1 KCNC1 KAT2B KCNE4 KCNAB2 KCNAB1 KARS1 KANSL1 KCNH4 KBTBD6 KANSL1L KAT7 KCNC2 KCNB1 KANK2 KANK1

Column: IJO-74-238_Suppl2.pdf-70-KCNJ2
Genes (20): KDM3B KDM5B KCTD1 KCNQ2 KIAA1328 KCNQ5 KCNT2 KCTD20 KCNMA1 KIAA0930 KDM4C KCTD15 KDM7A KCTD8 KDM2B KDM2A KCNK15 KCNQ4 KCNJ3 KDM4A

Column: IJO-74-238_Suppl2.pdf-71-KIAA1671
Genes (17): KIF21A KLF13 KIF13B KIF5A KLF6 KIRREL3 KLF3 KIF1B KIF3B KIR2DL4 KIF1A KLF5 KIT KLC1 KIF5C KLF4 KIDINS220

Column: IJO-74-238_Suppl2.pdf-72-KLF7
Genes (17): KLHL13 KLF7 KPNA2 KLHL18 KMT2A KLHL36 KNG1 KLK11 KMT5C KLF9 KLK10 KLHL2 KLHL28 KLHL31 KLF8 KNDC1 KPNA1

Column: IJO-74-238_Suppl2.pdf-73-KPNA4
Genes (16): KRT23 LARP1 LAMP2 LAMA4 LATS2 LAMA2 KPNA6 KPNB1 KYNU LARP4 KREMEN1 LARGE1 L2HGDH LARS1 KPNA4 LARP1B

Column: IJO-74-238_Suppl2.pdf-74-LBR
Genes (11): LBR LCP1 LDLRAD3 LDLR LCLAT1 LEPROTL1 LCK LDLRAP1 LDLRAD4 LFNG LCOR

Column: IJO-74-238_Suppl2.pdf-75-LGALS8
Genes (22): LITAF LNPEP LPIN1 LIPH LIMS2 LIN54 LHX6 LMNB1 LHFPL2 LIN28B LHX9 LIPT2 LIMD1 LIN7C LIG4 LGSN LHCGR LONRF1 LMO3 LPGAT1 LONP2 LHX3

Column: IJO-74-238_Suppl2.pdf-76-LPP
Genes (15): LRPPRC LRATD2 LRRC27 LRRC55 LSM8 LSAMP LRIG2 LRCH1 LRATD1 LRRC8A LRAT LRRFIP1 LRP8 LPP LRPAP1

Column: IJO-74-238_Suppl2.pdf-77-LTBP2
Genes (23): MACC1 MAN1C1 MAFK LURAP1L MAFG MAN2A1 MAMSTR MAGI1 MACIR LYRM2 LZIC MAMLD1 LYPLAL1 MAP1B LYNX1 LTF M6PR MAGOHB LYRM9 MAF LYSMD1 LYVE1 MAN2A2

Column: IJO-74-238_Suppl2.pdf-78-MAP2K4
Genes (16): MAP2K6 MAP6 MAPK1IP1L MAPK8 MAPK10 MAP3K7 MAPK11 MAP3K8 MAP3K11 MAP3K13 MAP4K4 MAP4 MAPK1 MAPK4 MAP3K3 MAPK14

Column: IJO-74-238_Suppl2.pdf-79-MAPK9
Genes (19): MAU2 MBD2 MAPRE3 MAPRE2 MARCHF3 MBD1 MAST4 MARCHF4 MARVELD3 MBD5 MARCKS MARCHF1 MASP1 MARCHF7 MAT2A MARK1 MAX MAPK9 MARF1

Column: IJO-74-238_Suppl2.pdf-80-MBNL2
Genes (14): MDM4 MCRIP1 MCU MDGA2 MCHR1 MCPH1 MCTP1 MBTPS2 MCL1 MCM6 MBNL2 MCTP2 MCMDC2 MCC

Column: IJO-74-238_Suppl2.pdf-81-MECP2
Genes (22): MFSD2A METTL2A METAP1 MFAP3 MED6 MED8 MED13 MEF2A MEGF8 METAP2 MFSD8 MEGF9 MED13L MEX3C MECP2 SLC71A1 SLC60A1 MED22 MED28 MEF2C MEIS2 MFAP3L

Column: IJO-74-238_Suppl2.pdf-82-MFSD9
Genes (16): MIDEAS MGAT1 MIEF2 MIB1 MIER3 MGLL MIGA1 MGAT4A MICALL1 MID1 MIEF1 MGA MICAL2 MIA2 MIER1 MGST2

Column: IJO-74-238_Suppl2.pdf-83-MINDY2
Genes (18): MKLN1 MLLT1 MINDY3 MIXL1 MLLT3 MKNK2 MLC1 MLF2 MLLT6 MINPP1 MLXIP MLEC MLKL MMGT1 MINDY2 MKNK1 MITF MIPOL1

Column: IJO-74-238_Suppl2.pdf-84-MMP10
Genes (19): MPPED2 MOSPD3 MORC2 MNT MPRIP MMP2 MMP14 MON1B MPDZ MON2 MPPE1 MRAS MPZL3 MOB4 MRPL10 MPP7 MR1 MOB1B MMS22L

Column: IJO-74-238_Suppl2.pdf-85-MRPL27
Genes (18): MSN MRPL30 MSI2 MTCL1 MRPL43 MSRB3 MRS2 MSMO1 MSR1 MSL2 MRTFB MTARC1 MTAP MSI1 MTDH MRPS23 MTA3 MRPS25

Column: IJO-74-238_Suppl2.pdf-86-MTDH
Genes (18): MTX3 MTMR11 MTDH MTRES1 MTHFS MTMR2 MUC4 MUC1 MXD1 MTMR10 MTUS1 MTHFR MTMR6 MTMR9 MTMR1 MTUS2 MTMR4 MTMR3

Column: IJO-74-238_Suppl2.pdf-87-MXD1
Genes (20): MYCBP MYH10 MYADM MXI1 MXRA5 MYO5B MYLK MYNN MYL9 MYB MYLK4 MYLIP MYO19 MYO5A MYOM3 MXD3 MYPN MYO1C MYCN MYCL

Column: IJO-74-238_Suppl2.pdf-88-MYRIP
Genes (19): NAALADL2 NAA25 NAPEPLD NAA15 NAA50 MYT1 NASP MYSM1 NACC2 NBEA NAA30 NAT14 NAV2 MYRIP NAV1 NAP1L1 N4BP1 NANOS1 MYT1L

Column: IJO-74-238_Suppl2.pdf-89-NBEAL1
Genes (23): NEDD4L NCKAP1 COXFA4 NEK6 NCOR1 NEK1 NCKIPSD NECTIN1 NEBL NCOA4 NCAN NEFM NCALD NDUFA5 NDUFA10 NEK3 NCKAP5 NCOA1 NDNF NECTIN3 NCBP3 NCOA3 NEFL

Column: IJO-74-238_Suppl2.pdf-90-NEK9
Genes (11): NFATC2IP NET1 NFATC1 NFIB NFATC4 NFASC NEURL4 NFATC3 NF2 NFIA NFAT5

Column: IJO-74-238_Suppl2.pdf-91-NFIX
Genes (18): NME4 NKAPD1 NIPAL3 NLRP1 NIN NLGN4X NFS1 NIBAN1 NHLRC3 NKD1 NFYA NIPAL4 NKIRAS2 NHSL1 NIPAL2 NIPA1 NHEJ1 NKX3-1

Column: IJO-74-238_Suppl2.pdf-92-NME6
Genes (18): NOL4 NPL NR4A3 NPNT NR2F2 NRARP NR3C2 NRAS NPR3 NMNAT1 NME6 NPAT NR3C1 NOL4L NOTCH2NLA NR1D2 NRBP1 NPAS3

Column: IJO-74-238_Suppl2.pdf-93-NREP
Genes (12): NRG1 NSD2 NRP1 NTRK2 NRP2 NRSN1 NTNG1 NRXN1 NSD1 NT5E NSL1 NT5DC1

Column: IJO-74-238_Suppl2.pdf-94-NTRK2
Genes (14): NTRK2 NUDT12 NUSAP1 NUCKS1 NUP50 NTRK3 NUMBL NUDT4 NUFIP2 NUDT15 NUS1 NUGGC NUP210 NUDT5

Column: IJO-74-238_Suppl2.pdf-95-OAS2
Genes (18): OPA3 ORMDL3 ORAI2 OSBPL5 ORC4 OGA OLA1 OSBPL3 OMG OPRM1 OGT OLFML2A OPALIN OAS3 OSBPL10 OSBPL6 OAZ2 ODF2L

Column: IJO-74-238_Suppl2.pdf-96-OSGIN2
Genes (14): P2RX1 P4HA2 PAAF1 OSMR OTUD3 OSTM1 OTUD7B OXSR1 OTULIN OTUD6B PABIR1 OTUD4 P2RX7 P2RX4

Column: IJO-74-238_Suppl2.pdf-97-PABIR3
Genes (13): PAK6 PAH PAK2 PAIP2 PAGR1 PAFAH1B1 PACS2 PAK4 PABIR3 PAFAH1B2 PALD1 PAFAH2 PAK3

Column: IJO-74-238_Suppl2.pdf-98-PALM2AKAP2
Genes (19): PAPSS2 PARP11 PAOX PARP8 PAN2 PAM PARM1 PARD6B PANK3 PAPOLA PAQR7 PAX2 PATZ1 PARP12 PAQR3 PALS1 PANK2 PARVB PARVA

Column: IJO-74-238_Suppl2.pdf-99-PBLD
Genes (14): PBXIP1 PCP4 PCDHAC1 PCF11 PCNX1 PCDH18 PCYOX1 PCDH9 PCGF3 PBX3 PCGF5 PBX1 PCMT1 PCDH15

Column: IJO-74-238_Suppl2.pdf-100-PDAP1
Genes (17): PDK3 PDPK1 PDCD11 PDIA3 PDGFRA PDE7B PDE1C PDCD10 PDLIM5 PDPR PDP2 PDE4B PDE7A PDAP1 PDK4 PDE12 PDE4D

Column: IJO-74-238_Suppl2.pdf-101-PDS5B
Genes (20): PGAP4 PHF14 PEA15 PEX5L PHF20 PHF19 PDZD8 PELI2 PERP PFN2 PGLYRP4 PHACTR2 PGP PHC3 PGAP3 PDXDC1 PFKFB4 PEX13 PER2 PEX5

Column: IJO-74-238_Suppl2.pdf-102-PHF21A
Genes (19): PIANP PHF8 PID1 PIGA PHF6 PHLDB1 PHYHIPL PIAS1 PHF3 PIK3IP1 PIK3C2B PHF24 PHF23 PI15 PHTF2 PICALM PHIP PIK3CA PIK3R1

Column: IJO-74-238_Suppl2.pdf-103-PIK3R1
Genes (19): PIPOX PIK3R6 PKHD1 PKNOX1 PLA2G4F PKP1 PLA2G12B PITPNA PLA2R1 PIP4K2B PIK3R1 PLAGL2 PKD2 PLCB4 PIK3R5 PLBD2 PKN2 PLAAT5 PIP4P1

Column: IJO-74-238_Suppl2.pdf-104-PLCG2
Genes (19): PLEKHH2 PLEKHA8 PLS1 PLEKHG1 PLP1 PLXDC2 PLPP5 PLK2 PLPP6 PLXDC1 PLCH1 PLSCR4 PLEKHA1 PLEKHA7 PLXNA4 PLEKHM1 PLPP1 PLEKHA5 PLPP3

Column: IJO-74-238_Suppl2.pdf-105-PLXNC1
Genes (19): PNISR POFUT2 POLR1D PML PMP22 POGLUT1 POFUT1 POLQ POGZ PLXNC1 POLR3D POLL PMF1 POLR3A POLR2C POLR2E POGK PMAIP1 POLR2D

Column: IJO-74-238_Suppl2.pdf-106-POU2F2
Genes (14): PPM1F PPIC PPM1L PPARA PPIF PPM1D PPME1 PPFIA4 PPARGC1A PPHLN1 PPM1A PPARG PPARGC1B PPFIA2

Column: IJO-74-238_Suppl2.pdf-107-PPP1R11
Genes (12): PPP1R11 PPP2CB PPP1R9A PPP2R2A PPP2R1B PPP1R3B PPP1R13B PPP1R1C PPP1R2 PPP1R15B PPP2R1A PPP1R12B

Column: IJO-74-238_Suppl2.pdf-108-PPP2R3A
Genes (14): PPP6R3 PPP3CA PRDM2 PPT1 PRDM10 PPP2R5C PRDM11 PRCP PPP6C PPP4R3B PPP2R5E PPTC7 PPP4R2 PRDM16

Column: IJO-74-238_Suppl2.pdf-109-PRDM2
Genes (19): PRKCE PRKAR2A PRKCB PRH2 PRKACB PRELID2 PRKG1 PRLR PRKCI PRKAR1A PRKAG3 PRDM7 PRDM2 PREPL PRKCA PREP PRKCZ PRELID3B PRKAA1

Column: IJO-74-238_Suppl2.pdf-110-PROM1
Genes (18): PRRT2 PRR5L PROSER2 PRXL2A PRUNE2 PRR11 PSAT1 PRR29 PRPSAP2 PSD3 PRRX1 PRR27 PRPF38B PRRC2C PRRG1 PRPF40B PROX1 PRTG

Column: IJO-74-238_Suppl2.pdf-111-PSD3
Genes (18): PTGR3 PSEN1 PSMD7 PSMF1 PTGFR PTAFR PTAR1 PTER PTBP3 PSIP1 PSPC1 PSME3 PTGER3 PSME3IP1 PSMD9 PTEN PSD3 PTCH1

Column: IJO-74-238_Suppl2.pdf-112-PTGS1
Genes (21): PTPRB PTPRE PWWP2A PTHLH PTPN1 PTK7 PTP4A2 PURA PTPRD PTPRK PTPN3 PTPRT PTPRM PUM1 PTPRG PTPA PTGS1 PUDP PURB PTP4A3 PTPRO

Column: IJO-74-238_Suppl2.pdf-113-PXDN
Genes (16): QKI PXYLP1 RAB29 RAB3C RAB11FIP4 RAB33B QRFPR RAB11FIP2 QSOX1 RAB31 RAB10 RAB12 RAB14 RAB30 RAB22A RAB15

Column: IJO-74-238_Suppl2.pdf-114-RAB3GAP2
Genes (14): RAB6A RAD50 RAB40C RAB8B RAD23B RABL3 RABEP1 RAB3IP RAB3GAP2 RAE1 RAB5B RAB6B RAD9A RALB

Column: IJO-74-238_Suppl2.pdf-115-RALGPS2
Genes (16): RAP2B RANBP6 RAP2C RAPGEF2 RAPH1 RALYL RAP2A RALGPS2 RAP1A RAPGEFL1 RAPGEF5 RANBP3 RANBP2 RAP1GAP2 RANBP9 RAP1B

Column: IJO-74-238_Suppl2.pdf-116-RAPH1
Genes (19): RARB RBM15B RASSF3 RBM20 RBFOX2 RBM19 RASSF8 RBL2 RBBP6 RBM27 RASGRF1 RASGEF1A RASSF1 RASA1 RASSF5 RASGRP1 RASAL2 RASGRF2 RBIS

Column: IJO-74-238_Suppl2.pdf-117-RBM47
Genes (22): RCC1L RDX RCSD1 RCN2 RC3H2 RBMS1 RBM5 RECQL5 RBPJ RBMS3 RC3H1 RCAN3 RDH13 RCC2 RCBTB1 RCN1 RBX1 RBPMS RCHY1 RDH10 RBMXL1 RCL1

Column: IJO-74-238_Suppl2.pdf-118-REEP1
Genes (20): RFX3 RHBDD1 REV3L REL RGS16 RETREG3 RFK RFLNB RERE RGS6 RFX7 RETREG2 RGMA RFXANK REEP5 RFX4 RFC3 RGS5 RGMB RHD

Column: IJO-74-238_Suppl2.pdf-119-RHOT1
Genes (16): RMND5A RMDN3 RIMOC1 RNF115 RLIM RIC1 RNF121 RIMBP2 RIF1 RNASEL RIMS2 RIT1 RND3 RILPL1 RIMKLB RHOU

Column: IJO-74-238_Suppl2.pdf-120-RNF135
Genes (18): RNF185 RNF144B RNF4 RNF38 RNF168 RNF44 RNF146 RNF41 RNF170 ROCK2 RNF20 RNGTT RNF152 ROCK1 RNMT ROBO1 RNF213 RNF19A

Column: IJO-74-238_Suppl2.pdf-121-RORA
Genes (17): RORA RPP30 RPRD1B RP2 RPS6KA3 RREB1 RPL28 RPS6KA1 RPP25 RORC RRAGA RPRD1A RPP14 RPS6KA2 RRAS2 RPS6KB1 RRAGD

Column: IJO-74-238_Suppl2.pdf-122-RRM2
Genes (19): RUFY3 RRM2 RXFP1 RUNX2 RUNX1 RTN3 RUBCN RRM2B RTF1 RSBN1L RXFP2 RSPO2 RUNX1T1 RSPRY1 RRP15 RUNDC3B RTP4 RUFY2 RTN4RL1

Column: IJO-74-238_Suppl2.pdf-123-RYBP
Genes (16): SAMD12 SACS SAMD4A RYBP SAR1A SBF1 SASH1 SAV1 S100PBP SARM1 SATB1 SAMD8 SBDS SAR1B SATB2 SAP30L

Column: IJO-74-238_Suppl2.pdf-124-SBK1
Genes (21): SEC16B SCN8A SEC14L2 SDHD SCD SCML4 SDC3 SDC2 SDK2 SBNO1 SCYL2 SEC14L1 SEC22A SCAMP5 SCOC SCN4A SCARB1 SCMH1 SCAF11 SCN4B SCML1

Column: IJO-74-238_Suppl2.pdf-125-SEC22C
Genes (17): SEMA3A SEMA4D SELENON SEC62 SEC24A SENP1 SEMA4C SEMA3F SEL1L3 SENP2 SEC61A1 SECISBP2L SEMA3C SEH1L SELENOO SEC22C SELENOI

Column: IJO-74-238_Suppl2.pdf-126-SENP5
Genes (20): SERPINE2 SEPTIN11 SERBP1 SERTAD2 SERP1 SEPTIN2 SENP5 SESN1 SETD2 SETD6 SERF1B SENP6 SEPTIN3 SERTAD3 SET SF1 SETD7 SERTAD1 SETBP1 SERPINE1

Column: IJO-74-238_Suppl2.pdf-127-SFMBT1
Genes (19): SGTB SH3BP4 SFXN2 SH3GL2 SGMS1 SH3BP2 SH3GLB2 SH2B3 SH3BP5L SH3PXD2A SGCA SH3GLB1 SGIP1 SGPL1 SH3BGRL2 SFXN1 SGCD SH2D5 SGCZ

Column: IJO-74-238_Suppl2.pdf-128-SH3TC2
Genes (14): SHE SIN3A SIAH1 SIK2 SIPA1L1 SHISA4 SHISA9 SHOC2 SIKE1 SHPRH SHANK2 SHKBP1 SH3TC2 SHTN1

Column: IJO-74-238_Suppl2.pdf-129-SIRPA
Genes (16): SIX1 SKI SLC16A9 SKAP2 SLC16A7 SLC10A7 SLC19A1 SLC11A2 SLC16A6 SLC12A2 SLAIN1 SKIL SLC12A6 SLAIN2 SLC13A3 SLC12A5

Column: IJO-74-238_Suppl2.pdf-130-SLC1A2
Genes (20): SLC24A3 SLC1A4 SLC26A9 SLC1A2 SLC25A30 SLC28A2 SLC24A4 SLC25A36 SLC25A6 SLC1A3 SLC25A15 SLC25A17 SLC26A2 SLC25A24 SLC22A7 SLC22A23 SLC25A27 SLC20A2 SLC25A18 SLC25A22

Column: IJO-74-238_Suppl2.pdf-131-SLC29A2
Genes (22): SLC35A4 SLC39A14 SLC2A14 SLC39A7 SLC39A10 SLC38A9 SLC38A4 SLC35F5 SLC2A3 SLC43A2 SLC31A2 SLC35D1 SLC36A1 SLC38A2 SLC38A1 SLC35E4 SLC2A1 SLC31A1 SLC44A1 SLC30A3 SLC35E2B SLC35A2

Column: IJO-74-238_Suppl2.pdf-132-SLC46A3
Genes (18): SLC4A4 SLC5A9 SLC6A6 SLC6A11 SLC6A15 SLC6A2 SLC7A2 SLC9A7 SLC7A1 SLC9A6 SLC4A8 SLC5A6 SLC46A3 SLC8A2 SLC4A10 SLC6A20 SLC4A7 SLC66A3

Column: IJO-74-238_Suppl2.pdf-133-SLC9A7
Genes (18): SMARCD1 SMAD4 SLC9A9 SLC9B2 SLFN5 SLCO3A1 SMG7 SMARCAD1 SMAD5 SMG6 SMARCC1 SLITRK6 SLMAP SMAD7 SLF2 SLK SMC1A SLIT2

Column: IJO-74-238_Suppl2.pdf-134-SMIM12
Genes (21): SNX16 SNAP23 SMIM14 SNX3 SNX18 SNX27 SNCG SNPH SNX17 SMURF2 SMOC1 SNRNP48 SMUG1 SNTB2 SNRPG SNU13 SNX12 SMURF1 SNRK SNIP1 SNX19

Column: IJO-74-238_Suppl2.pdf-135-SNX30
Genes (17): SOCS1 SOD2 SOX17 SOS1 SORBS1 SNX6 SOS2 SOX10 SOX13 SOCS4 SOST SON SOCS6 SNX5 SOCS5 SORL1 SOBP

Column: IJO-74-238_Suppl2.pdf-136-SOX5
Genes (14): SPG11 SPRTN SPIN3 SPATA2 SPEG SPPL2B SOX6 SPRY3 SP1 SP100 SP3 SOX5 SPICE1 SPAG9

Column: IJO-74-238_Suppl2.pdf-137-SPRY4
Genes (17): SREBF2 SPTY2D1 SPTLC1 SRCAP SPRY4 SPTLC3 SPSB4 SRGAP3 SQSTM1 SREK1IP1 SRD5A3 SREK1 SPRYD7 SRGAP2 SRGAP1 SRP72 SRF

Column: IJO-74-238_Suppl2.pdf-138-SRP72
Genes (20): SRXN1 SRSF10 SSR3 ST3GAL1 SSPN ST6GAL1 SSU72 ST20-MTHFS SSC4D SRSF2 SSR1 SSBP2 SRSF3 SRPRB SS18L1 SRSF1 SRSF11 ST3GAL5 SS18 ST18

Column: IJO-74-238_Suppl2.pdf-139-ST6GALNAC3
Genes (18): STK35 STIMATE STK26 STAT2 STEAP2 STK33 STARD13 STK4 STAG2 STAG1 STAT3 ST6GALNAC3 STK24 STC1 ST7L STAMBP STAT5B STEAP3

Column: IJO-74-238_Suppl2.pdf-140-STK40
Genes (15): STXBP5 STXBP1 STX3 STX6 STMN2 STOX2 STMN1 STMN4 STX1A STT3A STX17 STT3B STX7 STX11 STX16

Column: IJO-74-238_Suppl2.pdf-141-SUCO
Genes (20): SYNE1 SULF1 SUMF2 SUMO2 SUCO SYNC SV2B SVIP SULF2 SVEP1 SYNJ1 SYNGR1 SULT4A1 SUGT1 SUMO3 SYNE2 SUV39H2 SUN1 SYNCRIP SUSD6

Column: IJO-74-238_Suppl2.pdf-142-SYNJ2
Genes (16): SYT1 SYP SYT14 SYS1 SYT10 TACC1 SYPL2 TAB3 TAB1 SZRD1 SYNPO SYNPO2 SYT7 SYT12 TACC2 SYVN1

Column: IJO-74-238_Suppl2.pdf-143-TADA1
Genes (16): TBC1D19 TADA2B TBC1D13 TAOK1 TANC2 TAFAZZIN TANC1 TBC1D30 TAF9B TBC1D4 TAF15 TAF5L TBC1D1 TBC1D2B TBC1D5 TBC1D20

Column: IJO-74-238_Suppl2.pdf-144-TBCK
Genes (17): TBL1XR1 TDRP TCP1 TBK1 TBCK TEAD3 TBKBP1 TBPL1 TEF TBP TEAD1 TCF12 TCF7L1 TCF4 TCF19 TBX4 TCEAL7

Column: IJO-74-238_Suppl2.pdf-145-TENT4B
Genes (15): TESMIN TEX30 TEX2 TFRC TGFBR1 TEX261 TET2 TFPI TGFA TERB2 TFDP2 TENT4B TFAM TEPSIN TFAP2B

Column: IJO-74-238_Suppl2.pdf-146-TGFBR3
Genes (18): THRB TIAM1 TIGAR TGM5 TGM2 THY1 TGIF1 THUMPD1 TGOLN2 THRA THRAP3 THSD4 THTPA THAP8 THBS1 TGFBR3 THAP2 THEM4

Column: IJO-74-238_Suppl2.pdf-147-TIMM10B
Genes (16): TK2 TIMM22 TJP1 TLK2 TLN2 TM2D2 TMED5 TMC7 TMED10 TLE4 TLE3 TMED4 TLE1 TMCC1 TMCO1 TMCC3

Column: IJO-74-238_Suppl2.pdf-148-TMED5
Genes (18): TMEM154 TMEM168 TMEM187 TMEM183A TMEM170A TMEM120B TMEM167A TMEM135 TMEM17 TMEM18 TMEM212 TMEM132D TMEM128 TMEM218 TMED7 TMEM182 TMEM143 TMEM164

Column: IJO-74-238_Suppl2.pdf-149-TMEM242
Genes (20): TMEM260 TMEM41B TMEM50A TMEM254 TMEM70 TMEM9B TMIGD3 TMEM41A TMOD3 TMF1 TMEM87A TMEM33 TMEM250 TMEM65 TMEM43 TMOD2 TMEM245 TMEM50B TMEM59 TMEM25

Column: IJO-74-238_Suppl2.pdf-150-TMPRSS13
Genes (14): TNFRSF11A TMTC3 TNFSF9 TMTC1 TNFSF4 TNRC6B TNFRSF1B TMPRSS3 TNIK TNPO1 TNKS2 TNFSF10 TMPRSS2 TMX4

Column: IJO-74-238_Suppl2.pdf-151-TNS1
Genes (14): TP53 TRAF6 TOP1 TPK1 TRAPPC14 TPM3 TOM1L2 TOMM20 TP53INP2 TOMM40 TPRA1 TPP1 TP53INP1 TRAF4

Column: IJO-74-238_Suppl2.pdf-152-TRAPPC8
Genes (18): TRDN TRIB2 TRIM44 TRIOBP TRIM41 TRIM29 TRHDE TRIM38 TRIM23 TRDMT1 TRIB1 TREML1 TRIM4 TRIM5 TRIM8 TRIM2 TRIQK TRIP12

Column: IJO-74-238_Suppl2.pdf-153-TRMT9B
Genes (14): TSPAN3 TSPAN18 TSC1 TSN TSPAN33 TSEN34 TSPAN2 TRUB1 TSPAN11 TSC22D2 TSHZ3 TSC22D1 TRPM6 TRPM7

Column: IJO-74-238_Suppl2.pdf-154-TSPO
Genes (16): TTPA TTLL4 TSR2 TTL TSR1 TSPYL1 TTC7A TTC9 TTC38 TSPYL2 TTC1 TTC39C TTPAL TTC14 TSPYL5 TTLL7

Column: IJO-74-238_Suppl2.pdf-155-TUB
Genes (14): TXLNB TXN2 U2SURP TYSND1 TUSC2 TXLNG TXLNA UBASH3B TWNK TUT4 UBAP1 UBE2B TYRO3 TXNDC8

Column: IJO-74-238_Suppl2.pdf-156-UBE2D1
Genes (15): UBE2I UBIAD1 UBE2K UBE3A UBE2H UBE2W UBE2G1 UBE3C UBFD1 UBE2V1 UBL3 UBE2D3 UBE2J1 UBE2R2 UBE4A

Column: IJO-74-238_Suppl2.pdf-157-UBQLN1
Genes (20): URM1 UMAD1 UHMK1 UNC45B UBQLN1 UHRF2 URB1 UGGT1 UBXN7 UBXN10 UCP3 UGT2B10 UBXN2A UROS UGT3A1 UMPS UEVLD UCK2 UGCG UIMC1

Column: IJO-74-238_Suppl2.pdf-158-USB1
Genes (20): USP13 USP22 USO1 USP25 USP14 USP15 UTRN USP32 USP24 UTP25 USP33 UTP20 USP4 USP3 USP31 USP28 UTP23 UTY USP9X USP36

Column: IJO-74-238_Suppl2.pdf-159-VAPA
Genes (15): VCL VGF VEZT VEGFA VPS26A VPS13C VEZF1 VIT VKORC1L1 VPS13A VAPB VHL VGLL3 VIPAS39 VASH2

Column: IJO-74-238_Suppl2.pdf-160-VPS33A
Genes (18): VPS4A VSIR WASL VRK3 WBP1L VWA8 WASF2 WDR31 WDR26 VSIG10 WARS2 WDFY3 VSNL1 VTI1A VPS53 WDR20 VPS54 VPS37C

Column: IJO-74-238_Suppl2.pdf-161-WDR33
Genes (13): WIPI2 WDR33 WDR47 WFDC8 WDR36 WDR37 WIPF2 WNT1 WNT5A WNT2B WEE1 WNT9B WNK1

Column: IJO-74-238_Suppl2.pdf-162-WSB2
Genes (18): YAF2 XRRA1 WWC2 XKR8 XRN1 YARS1 WWTR1 WTAP XKR6 WSCD1 WWC1 XXYLT1 XIAP YAP1 XPO4 YES1 WWP2 XPR1

Column: IJO-74-238_Suppl2.pdf-163-YES1
Genes (12): YWHAQ ZBTB1 YWHAG YTHDC1 ZBTB2 YY1 YOD1 YPEL2 ZBTB10 ZBTB20 ZBP1 ZBTB18

Column: IJO-74-238_Suppl2.pdf-164-ZBTB20
Genes (19): ZCCHC3 ZC3H12B ZBTB25 ZBTB7A ZC3H11A ZCCHC10 ZBTB40 ZBTB20 ZBTB21 ZBTB44 ZC2HC1A ZBTB33 ZBTB37 ZC3H7B ZC3HAV1 ZC3H14 ZBTB43 TSLIG1 ZBTB47

Column: IJO-74-238_Suppl2.pdf-165-ZCCHC9
Genes (15): ZDHHC3 ZEB1 ZFHX3 ZDHHC14 ZDHHC5 ZDHHC22 ZFAND1 ZFP1 ZDHHC23 ZDHHC21 ZFAND3 ZDHHC8 ZDHHC9 ZDHHC2 ZDHHC17

Column: IJO-74-238_Suppl2.pdf-166-ZFP36
Genes (14): ZFP91 ZIC4 ZMAT3 ZFPM2 ZFP62 ZHX1 ZFYVE26 ZFYVE1 ZKSCAN5 ZFP36L2 ZKSCAN1 ZKSCAN8 ZMYM2 ZFYVE27

Column: IJO-74-238_Suppl2.pdf-167-ZNF106
Genes (21): ZNF24 ZNF134 ZNF197 ZNF250 ZNF260 ZNF286A ZNF195 ZNF26 ZNF217 ZNF136 ZNF215 ZNF107 ZNF143 ZNF23 ZNF287 ZNF135 ZNF200 ZNF148 ZNF189 ZNF3 ZNF236

Column: IJO-74-238_Suppl2.pdf-168-ZNF302
Genes (17): ZNF43 ZNF329 ZNF395 ZNF451 ZNF326 ZNF322 ZNF385B ZNF470 ZNF423 ZNF362 ZNF436 ZNF385A ZNF460 ZNF341 ZNF335 ZNF33A ZNF420

Column: IJO-74-238_Suppl2.pdf-169-ZNF500
Genes (18): ZNF566 ZNF577 ZNF609 ZNF548 ZNF512 ZNF584 ZNF586 ZNF516 ZNF569 ZNF514 ZNF506 ZNF619 ZNF644 ZNF585A ZNF557 ZNF502 ZNF597 ZNF583

Column: IJO-74-238_Suppl2.pdf-170-ZNF644
Genes (14): ZNF682 ZNF736 ZNF706 ZNF660 ZNF793 ZNF707 ZNF783 ZNF714 ZNF652 ZNF746 ZNF780B ZNF776 ZNF75A ZNF710

Column: IJO-74-238_Suppl2.pdf-171-ZNF827
Genes (9): ZRANB1 ZNF91 ZNF827 ZNRF1 ZSWIM5 ZSCAN26 ZNF879 ZSWIM6 ZNFX1
